Gene lists read by software from the paper's tables and supplementary files (Rummagene). Names were converted to human gene symbols, whatever the organism studied; row order is not kept.

Genes (5): AQP1, CFTR, CS, FUT1, NPRL3
Column: RA-009-C9RA03003D.nxml--Unnamed_0

Paper: PMC9064874
